Gene lists read by software from the paper's tables and supplementary files (Rummagene). Names were converted to human gene symbols, whatever the organism studied; row order is not kept.

Genes (20): WDR87, IFIT3, GADD45B, SHANK2, STAT1, APOL6, KLF6, CCL3, HCAR2, HYDIN, PELI1, OTX1, DDX20, GRID2, LRIG3, BMPER, NWD1, GABRA2, RNF19B, GABRA4
Column: jiaf316_supplementary_data.docx-2-Gene

Paper: PMC12614975
